Paper: PMC7378902
Source: Rummagene, which extracts columns of genes from supplementary tables. Genes are given as human symbols even where the study used another organism, and not in the table's order.

Column: IJSC-13-268.nxml--Genes
Genes (9): ACAN, BGLAP, CXCR4, GAPDH, HGF, IDO1, NANOG, POU5F1, TNFAIP6
